Paper: PMC10257916
Source: Rummagene, which extracts columns of genes from supplementary tables. Genes are given as human symbols even where the study used another organism, and not in the table's order.

Column: dddt-17-1679.nxml--Gene_Symbol; dddt-17-1679.pdf-1-Gene_Symbol
Caption: kcal/mol except CASP3, indicating artemisinin have high affinities for these target proteins (Figure 7A, **Table 2**)  The Binding Affinity of Artemisinin with ProteinsAKT1CASP3EGFRHIF1AMAPK1MMP9SRC
Genes (7): AKT1, CASP3, EGFR, HIF1A, MAPK1, MMP9, SRC
